Paper: PMC6532255
Source: Rummagene, which extracts columns of genes from supplementary tables. Genes are given as human symbols even where the study used another organism, and not in the table's order.

Column: 12920_2019_Article_520.nxml--Associated_gene
Caption: From the RNA-seq data, we characterized 16**2**  Differential expressiongenes between H69AR and H69 (Part of)HOXB9COL1A2HEY1ABCC1NID1FBN2MOXD1SOX2MGC4473FGFR1SLC12A7MNX1MYCNLTBP1IFITM1CDC42EP1SOX9SP8SYT17NEDD9DLX2NEURL1BNFIXNOTCH1EFHD1VIMNR2F1HES1NFICDDIT4
Genes (14): ABCC1 ANKRD30BL ASPSCR1 CUEDC1 EPHA2 ERF ID3 MKNK2 NFIX NR2F1 PBX1 SALL3 SOX2 SREBF1

Column: 12920_2019_Article_520.nxml--Gene
Genes (29): ABCC1 CDC42EP1 COL1A2 DDIT4 DLX2 EFHD1 FBN2 FGFR1 HES1 HEY1 HOXB9 IFITM1 LTBP1 MNX1 MOXD1 MYCN NEDD9 NEURL1B NFIC NFIX NID1 NOTCH1 NR2F1 SLC12A7 SOX2 SOX9 SP8 SYT17 VIM

Column: 12920_2019_520_MOESM1_ESM.docx-1-Gene
Caption: RNA was extracted from H69 and H69AR by RNAiso Plus (Takara Bio, Dalian, China). **1**  Supplementary Materials and Methods. (DOCX 19 kb)
Genes (15): ABCC1 CCNE1 EPHA7 ERF FOXP2 ID3 IRF1 MKNK2 NFIX NR2F1 PARP1 PBX1 SOX2 SREBF1 TMEM163
